Gene lists read by software from the paper's tables and supplementary files (Rummagene). Names were converted to human gene symbols, whatever the organism studied; row order is not kept.

Genes (2117): ATG5, PRR29, CFAP70, PDSS2, PARP12, MX1, ERBB3, TJP2, KMT2C, ABHD14B, CDC42SE2, EXTL2, ANKRD9, NAB1, RWDD1, RBIS, RRBP1, EIF4H, EED, RAB1A, MTCL1, C19orf12, DHDDS, AFTPH, ARHGEF40, CIBAR1, RMDN1, NAAA, MYH11, SDCCAG8, PTPN5, MSMO1, WDFY2, PDE8A, NEDD9, FBH1, TRPM3, MARK2, ITGAV, RAB9A, PPP6R2, MELK, CEP41, DNAJC6, HAUS4, LMBR1L, CAMKK1, SUV39H2, IL6ST, AZIN1, C9orf85, SNAP91, RAB28, BARD1, RAD51AP1, RSKR, ECT2, GALT, AKAP10, PTPRK, MS4A4E, SCN5A, SGCA, TNIK, ZNF589, RCC1, COQ6, ICA1L, OSBPL9, RIN3, RBM23, SUPV3L1, WDR90, ZNF34, ZNF23, PCM1, FYN, USP4, CCDC17, CHMP7, RUBCNL, ZNF692, TRAF3, CHRNA1, OGG1, YPEL5, PTPRA, GALNT11, CPPED1, ZNF639, GLT1D1, IFI44, DPAGT1, BCL2L12, DNAH12, AP1G1, ZNF507, TECPR2, MPDZ, ATG9A, PHC3, TSTD1, PRMT2, ANAPC16, NUP98, TMEM254, AZIN2, TFCP2, CNTNAP3, ZNF322, SMAD1, UQCC1, R3HDM2, FBXO44, MEF2C, DPH5, ACTMAP, PTK2, PALLD, RAPGEF6, LPAR1, NPAS2, SLC25A45, CDH24, DNAAF9, PPM1M, KLC1, ZNF707, ZHX1, UBXN2A, RBAK, MINPP1, RNF170, NFU1, ATP5ME, RSAD1, P2RX4, ANGEL2, SAP30BP, ADGRE5, HNRNPAB, USP34, EMID1, CARS1, CAPS2, DEF8, TREM2, MIB2, GCFC2, CLTCL1, BCL2L11, ADGRB2, EFL1, EPG5, ZNF484, ARAP1, ARFIP1, TFR2, RFXANK, SLC6A6, UNC13B, ZNF207, PNPLA8, AAMDC, PEF1, POGK, INPP4A, TMEM131L, LYPLAL1, KLHL2, IFT46, TDRD7, PPP3CC, CRCP, ANKDD1A, TMEM182, ZNF799, KALRN, ZNF506, RIC8B, CNEP1R1, ARMC10, RAF1, DMXL2, CNTN4, SPART, NEMF, MAPK12, UBE2D1, CDHR3, ZNF320, PRPF18, C2, SYNE2, IL12RB2, PVR, PTBP1, PHF20L1, EMSY, SLC38A9, MEAF6, STK32C, METTL26, RASGEF1B, VPS13A, ANK3, FOLH1, MTG2, CWF19L1, PRSS27, TRRAP, SLC4A5, NOL8, SORCS1, IGSF3, SLAMF7, FHL2, FOXP2, SLC30A6, ARFRP1, ERLEC1, CD44, SYTL2, MFF, ANXA11, MPI, NDUFS1, MPZL1, TMEM87B, DLGAP5, FLNB, ATXN3, MAP4, RABGEF1, LRRC27, TPRA1, PDIA6, MGME1, CASP8AP2, EIF4G2, CATSPERG, PTGES, ATP2B1, FGFR3, SGSM3, GGT7, KIF13B, SOX6, CD74, RPGRIP1L, TCERG1L, TDRD1, ACIN1, CHRM3, CCNL1, NEB, TRMU, WIPI2, LRRN3, SCAP, IL7R, SNED1, FIP1L1, BTN3A3, ALKBH8, PDE2A, PRPF40A, SEPTIN10, BAX, BID, MYO1B, TEAD4, IAH1, SLC25A30, MYO5C, MLF1, PISD, GDA, UACA, OBSCN, TPK1, GYS1, NT5C2, CHD1L, ZNF18, CLIP2, NAP1L1, PXMP4, CKLF, RASA4B, EPHA10, RPE, DGCR6L, CELF4, FBXO25, PPARA, SNX11, SLC22A17, KCNT2, UPK3A, AMBRA1, ABCC5, ORAI2, POP5, USF2, SPECC1, ZNF655, CFAP300, MOCS1, MORF4L2, TLK1, MIF4GD, TBC1D25, NEDD4, UBE2D4, TTYH1, VPS29, MAP3K7CL, PRG4, INTS11, DLST, CD59, PIK3C2A, ST8SIA1, NSFL1C, IGF1, CEP112, HAUS7, ODF2L, KIFC3, TM2D3, OARD1, THAP6, TMCO4, TNFSF10, SPRED2, CHTOP, INPP5B, SYTL3, GPR137, ZNF337, LRRC20, PABPC4, RALGAPA2, GATD1, PKP4, FANCL, TIMM9, PLEKHN1, SMYD2, PAM, AKR1C1, E2F6, TMEM8B, PCSK6, IL17RE, ROGDI, RAP2C, LY75, TSPOAP1, CLK2, C10orf90, SULT4A1, KIAA0319, TPM3, CARD8, ABLIM1, VPS54, ZNF449, SETD2, CASP6, CCDC174, PPIP5K2, FAM168A, PRKCE, FBXO24, DCTN1, PMM2, TM6SF1, AGFG1, PLEKHA8, MCCC1, CCNJL, ADAMTS13, ANAPC11, NBN, ATG10, SUCO, POGLUT1, PABIR3, CYBC1, KITLG, SSBP2, RPAIN, COBL, INSIG1, C12orf75, MAP3K7, SLC5A2, UBTF, PRRC2C, GFPT1, INTS14, SLC24A1, AOAH, ABI2, SLA, PKM, IDE, TAMM41, EPHB2, MRTFA, F3, NIF3L1, INTS9, CMTM7, CYBB, CIZ1, RIC3, ABRAXAS1, RLIM, DENND3, POLB, HERC4, CD40, ACYP1, RAD17, MTMR10, CCDC43, CFAP43, COL4A4, AFF1, MTHFR, VSIG4, PPP5C, PRR5, UBR2, MAPK8, GTPBP8, TOP3A, GPR18, UBE3A, EMC8, CERKL, SPECC1L, METTL1, SEMA6D, STAG1, CYREN, GRIK2, TASP1, SUZ12, ZBP1, PRR14L, FES, SAP130, RBM27, THBS3, BCLAF3, GLB1L, CCDC180, RAB23, FBXL4, RANBP3, ST7L, RBM39, KANSL3, NDRG4, MPG, LTBP3, SP110, FKBP15, MYBPC1, SOCS4, PEX14, CD47, COL13A1, HYI, C1orf159, SLC30A5, NUBP1, BRPF1, PXYLP1, FN1, HDAC8, NUP85, POLL, TOR1AIP2, NCALD, SGIP1, SHF, LMBR1, MTG1, RNF14, C20orf96, TFDP2, DTNA, PSMG4, KIF3A, POGZ, DGLUCY, LEMD1, TRAPPC6B, EGF, CTNND1, DAG1, TRNAU1AP, HDDC2, ZNF772, MED12L, MEOX1, PLSCR3, PDHA1, PTPRC, TMEM134, STRBP, SANBR, AP1S2, DGKZ, IMPDH1, NCOR2, ATM, ZSCAN23, KTN1, ABCC9, RFX3, RBM47, ZNF528, ZNF335, TMC6, INIP, TCEAL9, USP3, FAM47E, CHID1, ZNF502, ERMARD, ADHFE1, MTX2, ADGRF5, NLRP11, LMAN2L, ZMYM4, DENND2C, BEX4, CD300LF, NUCB2, SZRD1, CPNE1, DLG3, MCMDC2, UBAP2, NME1-NME2, NSMF, TLE2, PDGFA, RBMS1, FCSK, DNAJC27, PSORS1C1, ALDH8A1, XPC, IL36R, MIMS1, NFYC, THNSL2, FUBP1, GAPVD1, CCNG1, VPS33B, SEPTIN2, EPN1, SGCB, WDR49, TBC1D15, TESC, DNASE1L3, S100A13, RPP38, PELO, DUS2, FBXL20, NUP35, NCK2, TBCEL, SEC14L2, NR4A2, RAB6A, ZNF426, CEP70, XRRA1, ZNF43, APOL1, WASF1, CHD3, NSD3, HMGA1, QTRT2, RRN3, TSPAN17, ANGPT2, CCSER2, ADORA2A, ADAM33, MOV10, PXN, PEX1, SRSF3, CCDC88A, POSTN, SPEG, SELENON, NCOR1, CAMSAP1, MXRA7, WDR11, TCOF1, CADM1, ZNF568, MED20, ITPRID2, GSTM1, CERS6, ANKS3, ZMIZ1, SFXN4, CERS4, SSBP3, PLEKHG3, FYB2, RPP40, COQ2, ENTREP3, ENTPD1, ABHD14A-ACY1, RAB4A, LY96, ATXN2, ENPP2, PRPSAP2, CECR2, HSD3B7, PAPOLG, TNNT3, SHOX2, COMMD4, AP1B1, ADGRL2, SLC38A1, PTPN12, FGD5, LRRC28, EMC10, RBM11, MTDH, ATPSCKMT, LOXHD1, TUT4, NBEAL2, EZH1, SARM1, KRIT1, ACSS2, CNOT9, SAR1B, GPR107, HACL1, KATNA1, PIP5K1A, NID1, FKBP7, ASL, ABLIM3, RAN, PPP6R3, IFTAP, MEIS1, SIRPB1, LDAH, SETD5, PLCB2, MTRES1, TGFBR2, USP53, TSPAN2, FBXO22, DRC4, FLAD1, TTC38, EPB41, QTMAN, STK4, SLC16A4, PPOX, ARL13B, ERMP1, NOTCH3, TRA2A, FYRD1, CDK5RAP2, MICAL2, SPIDR, CEP104, PDHX, KLC4, MPST, SRCAP, LHPP, CXorf38, PDZD7, ADARB1, BCL6, POM121, PLEKHB2, TRIOBP, RBFOX1, NONO, MAN2C1, USP48, KIF19, HDX, TCF3, EPB41L3, GIT2, LRRFIP1, LSR, CALCA, TTN, DOCK10, CARD14, MRPL55, GPR180, CAPN10, SPHK2, TSC2, EFNA1, SAMD4B, KLRK1, EIF2AK4, SUGT1, ANKRD13D, CYB5R5, CHEK2, RBFA, CITED1, RIMS1, LAYN, MRNIP, ARHGAP4, TSLIG1, CENATAC, PRKAA1, LMO7, ZNF641, CATSPERB, SIGLEC6, IKZF5, TTYH3, SLMAP, TMEM116, DENND1B, IGF2, SPRING1, ZNF326, ZNF620, DMXL1, DLG5, DAB2, STOML1, NAE1, MAP7D2, FER, ZNF227, FAM234A, PHYHIP, KDM5A, PRUNE1, RAD51C, RCSD1, SLC29A1, GOLT1B, LILRA6, INTS13, TCEAL8, NFATC1, PAK4, CASP5, MBNL2, MAPK14, ABHD2, MGRN1, PDIA5, PICALM, TMEM126A, PHF3, SERPINA1, SPATA6L, DAPK1, TNNT2, MLPH, DNMT3B, COBLL1, IFI27, SENP7, PIEZO1, ZNF385A, EIF4G1, RTF2, ISYNA1, RGS13, SLC4A7, NSD2, ABCB6, MTF2, GBP3, DGKH, PLSCR4, ZNF76, CAPZB, ABCA9, SHOC2, PIP5K1B, FOXM1, IP6K2, MEF2A, FAAH, NAV3, CDKL3, CC2D2B, ZC3H7A, HIBCH, KIZ, FLOT1, RNF138, RPH3AL, BPHL, WDR86, TLCD3A, TUBD1, MYO3B, SEMA6C, BRPF3, SP100, PCSK7, SLC8A1, USP28, USP25, ANKRD28, HTRA2, ANAPC10, RGL1, POLN, PPHLN1, ALAS1, SEC23IP, ABCB4, IRF7, GUSB, NUDT22, LYST, CD53, BABAM2, ISOC2, YAF2, MICAL1, MROH8, TTF1, PIGX, ARHGAP22, RBSN, GANAB, TMEM184B, MYD88, ZMYM6, TOR3A, PDE1C, KDM1B, APOBEC3F, SLFN11, AHRR, BHMT2, TASOR2, SLC5A10, PPA2, BOD1L1, ZNF562, DNM1L, SEC61A2, MTMR14, MACF1, EFNA4, PBRM1, PGAP3, TBC1D4, DCLRE1C, DEDD2, G2E3, GIGYF2, CDC42BPA, OASL, RNF135, STAU1, TSPAN9, DROSHA, MOK, MAPKAP1, NELL1, MON1B, BCAS3, SLC3A2, CLEC7A, SMARCC2, ZBTB21, SUMF2, ZNF619, TBCK, SEC16A, APH1B, GULP1, TEX264, MAPK10, SEMA4F, SLAMF1, TNRC6A, ACAD10, MTO1, CDCA7, AMACR, SPAG16, ANKHD1, PPFIBP1, ZKSCAN5, CSPP1, RHOC, MSTO1, CCDC191, ZNF875, DDX19B, CAV2, CLASP1, VRK2, CP, POMT1, PRRG1, NMT2, CEP162, ATF2, S100PBP, UBR4, GPRASP1, TTC33, PRPF38B, HDAC10, AMT, INTS6, SH2D3A, ZBTB44, SLC25A17, RARG, GLI1, IL4I1, ZNF573, NEBL, GGT5, TTLL1, FGF1, IKBKB, ADAM15, FAM228B, CCNT1, PTPRB, PRMT7, PTPN18, TGIF1, LTO1, CDC27, BTF3L4, CFAP410, TARS3, SCLY, ABI3BP, MAP4K4, MARF1, RAPGEF1, ARK2N, ENGASE, PRORP, FAM124A, FIGNL1, DMTF1, ZSCAN20, RBBP6, OLAH, ZNF816, PHKA2, SLC8B1, DNAJC19, C6orf52, CSAD, SNTG2, COX20, ATP6V1H, KLHDC4, ARNT, IDS, ELN, STAG2, INSIG2, GCC2, LRRFIP2, ACOT9, TBXAS1, KPNA1, RFFL, HS6ST2, MBOAT2, TRAF3IP2, CRELD2, CHM, BBS4, MIEF1, WIPI1, CEP63, TLR8, GSTA4, GOLGB1, MADD, RHOT1, UBE2J2, MTMR12, IKBIP, VPS39, SPP1, FGFR1, CPLANE1, ZFP62, CAMLG, SLC66A3, PACSIN2, STEAP2, WDR20, PLEKHA6, HBP1, TRIM9, INTS4, TMEM107, TBC1D5, CUL9, DLG1, SAMD4A, ZNF525, METTL4, VPS4B, CELF2, TRIP10, ZNF480, TRPC1, DNAJA3, CRTC1, NFIC, ABITRAM, ART3, CCDC77, ADCYAP1R1, TEX14, SPG11, CIMAP3, CDIP1, TFIP11, LST1, TPD52L1, ELP3, KCNIP4, NEK6, CASK, SELP, TRIP6, MYLIP, STX16, HFM1, SNX21, CDK11A, CSNK1A1, NAALADL1, NAALAD2, ETV1, FASTK, SH3KBP1, NBPF1, ZBTB35, C1orf54, DCUN1D2, LIMCH1, MBD4, GPR155, APLP2, GPX8, SUPT5H, NID2, OGDH, CBLL1, HSD11B1L, ADSL, NUMB, TNFSF12, DENND2B, SPRYD7, TMEM150A, SCML2, GCH1, GHR, FAM53C, EPSTI1, POLM, CDKAL1, ANK2, FIG4, FXYD3, CASP8, RPL21, VARS2, TMEM126B, MRPL22, TRIM37, FCMR, TUT7, MEIS2, FAM221A, KIF21A, SYNE1, NIN, SACS, DTYMK, CD200, BKGD, PRRT4, IFT80, VIT, TAF1B, PARD3B, CEP44, DKKL1, SOS1, HNRNPUL1, GPATCH11, TAF1, TATDN2, NUP54, LGMN, GPLD1, NOD1, MKNK1, LAT2, IFT43, KHK, ZFP69B, CLXN, ZDHHC3, DGUOK, WDR45, SLC38A7, WNK1, OSBP2, GABPB2, EXOSC1, KRABD5, KIAA0232, ENTPD6, DMAC2, MTIF2, SNAP47, EPC1, CD38, CNNM3, PHF14, KDM2B, DMRT2, SH3BP1, RCHY1, ANXA7, SLC38A11, IFNLR1, RAB3IP, OGT, DAAM1, SLC12A9, FOXRED1, ZFYVE27, MEMO1, ITPR1, MCTP2, NR2C1, NVL, SH3D19, IMPA1, RETSAT, OSR2, BZW2, SIRT6, CATSPERE, ACP1, ARHGEF1, GCOM1, TAPT1, ALDH16A1, CACNB1, KMT2E, PKD2, ADD1, KIF13A, KIF1B, FCN3, ACAD8, CHD2, BCL2L13, APTX, MAPK4, VPS8, ACCS, HEG1, KMT5B, RECK, COL12A1, PTER, GSG1L, NINL, TACC1, YAP1, ANKRD36, FZD3, MBIP, DESI2, MYCBPAP, PLEKHA5, TZMP1, CRYZL1, DENND10, SETD4, ANK1, PRIMPOL, BPNT1, PML, ACADM, AP4E1, JPH4, PRDM15, MTA1, KCTD20, MUTYH, RMND1, TRIT1, ZRANB3, CCDC25, SRSF7, NCOA6, MLXIPL, ROBO3, BTRC, DNAI4, GGA3, ZNF544, BOLA3, VRK3, MPP4, ACAA1, ZNF638, MBNL1, CARF, PARL, FAM13C, PHTF2, MIPOL1, SLC35B2, DLG2, SLC50A1, SIKE1, PLPP1, TNC, DYNC1I2, KANSL2, HEPH, NR3C2, TMX3, CFAP20DC, DCLRE1B, SLC1A7, MYO3A, CSTPP1, RALGAPB, ARB2A, ZNF551, ITPRIPL1, DENND1A, PATL1, COL25A1, CC2D1A, SMARCA2, VPS35L, SLC9A8, GEMIN6, B3GALNT1, LUC7L2, PPP2R5E, GLMP, GRB10, ALOX5, RYR2, BRF1, SLC39A14, SRSF4, GUCY1B1, KRR1, ZNF3, RPAP3, CD300LG, EIF4A2, NMNAT3, ZNF618, ELMO2, PLCD4, EI24, STPG1, FUZ, CSF1, ANTKMT, TIMCC, GPBP1, TNFSF13, PPP1R12B, DMTN, PCBP4, RBM15, VPS26A, BCAS4, NDUFV3, DMAC2L, WDSUB1, MED31, SLC35A3, EIF4G3, PXK, CLCC1, VEGFA, FAIM, VAV3, SCFD2, SLC35A1, USP14, HIF1A, MYO6, METTL13, AMPD3, SIRT5, U2AF1, NPR2, PITPNB, HCFC1R1, MAD1L1, RIMS2, CEP192, SCUBE2, SLC25A13, ZNF384, LENG8, CEP250, TRPT1, CMTM1, ACSL4, AMPD2, CHURC1-FNTB, TMEM222, CREB3L4, SHISAL2A, HELB, SLC23A3, CLDN12, PRIMA1, TNFRSF25, SEMA4D, PDE4DIP, KIDINS220, PEX5L, SDR39U1, RAB34, PDLIM7, LTBP4, KCNMA1, KRAS, GIN1, ARHGEF7, TMEM68, MT1A, SLC6A9, DRAM1, ZNF239, P4HA2, PI4KB, ACO1, ZFX, SLC12A2, ABCB8, ATF7IP2, ZNF845, NRG3, COG4, KDM4C, RSRC2, NREP, HPCAL1, GRAMD1C, RFC5, THYN1, MRRF, TNRC6C, PTCD3, SLC39A9, RELB, CRYZ, CAMK2G, CRAT, TMEM25, SCFD1, ZNF135, RASAL2, RIPOR1, CDKL2, CAPN9, POC1B, DTNBP1, RGS12, VWF, CPT1B, PAPLN, DENND4C, BCS1L, IL17RC, NSRP1, PCSK5, CEBPZOS, ORC3, MAP7D1, TGS1, AQP7, ANKIB1, CSNK1D, RPL15, NPNT, ABLIM2, CDK2, ZFAND6, SMARCD1, SPATA20, NETO2, NRL, TMEM129, BTN3A2, ATG13, TBL1XR1, METTL8, MYO15A, PKP2, CACFD1, VCL, IQCH, STK11IP, AGPAT3, EFS, FMO3, GABRE, SPIN1, CCDC148, HIVEP1, MS4A7, TACC2, HMGCR, AKAP17A, CD46, ZNF586, KANSL1, SNX14, ZNF140, TBC1D31, STX3, ZNF148, ACSF3, UGGT2, RHBG, PAOX, SIPA1L2, NPL, RMC1, ANAPC4, TLE4, PIGG, PHYKPL, ZNF438, SLC9B2, PHKB, SIGLEC8, BIRC5, ACE, ESR1, CDHR5, NOL10, DZIP1L, NSL1, LRRCC1, PTPRF, FBXW11, POLR2J2, MYOF, ERBIN, SHARPIN, RWDD3, PEG3, SFXN5, ADORA1, KIAA1191, ELAC2, MEGF6, CD99L2, CCND3, CTNS, SLC46A1, DAB1, INSC, ZNF711, MVK, CAMK2B, NCF1, PLEKHA4, UPF3A, GATAD2A, SRGAP1, FMO5, AKAP7, RMP64, XRN1, PEX26, DMKN, IQCK, CDH26, NEIL2, JAK3, KCTD17, C3orf18, CLHC1, ESYT2, MRPS2, YBX3, ZNF442, HDAC11, FAAP20, NFE2L1, NGLY1, TRIM13, MACROH2A1, ADAM10, ZNF584, PRR16, SEPHS1, CSGALNACT1, USP47, GNE, AASS, TNK2, ALG2, EML6, ZCCHC17, MLH1, RTN4, XPNPEP3, PHF19, TPO, RGL2, PROM1, MTRF1L, LRCH4, PXMP2, CADPS, HSDL2, BCAT2, MED16, TFEB, GNPDA2, NOP14, TPD52L2, NIBAN3, LETMD1, METTL6, AKNAD1, CALU, CHD9, DHX58, EXOSC3, CETP, VIPAS39, SORBS1, CNOT10, NDRG3, UBE2I, CCDC50, IRF1, POLK, AKR1E2, MAST4, CCNYL1, ALOX15B, SLC7A6, LIN54, BEST1, LRRC69, DIS3L2, ILF3, OSBPL2, ZNF681, CAPRIN2, CAMK2D, JMJD7-PLA2G4B, ZC3H11A, CCDC91, C5orf22, LNPK, SMIM7, FBXL13, ORC4, ENO4, RCBTB2, MLX, SEC24C, TMUB2, MOSPD1, SIN3B, TEK, MEI1, SMC6, SNX25, TCERG1, ETFA, MTR, LIAS, TTC3, MAZ, SLC35D2, EHMT1, GOLGA4, HNRNPH1, NAV2, GSN, MYO9A, GON4L, PDCD10, ATAD1, GPN1, EZH2, KIF16B, RWDD4, ARHGAP25, VAPB, ABCD4, CLDND1, CCT3, HRAS, NFATC2IP, ZNF317, SMCHD1, POFUT1, PFDN5, TENM1, BDH1, ADCY6, LYRM1, TOMM40L, STIM2, DOCK5, SLTM, G3BP2, CHL1, RALY, TMEM234, TTLL13, SMTN, THAP1, YTHDC1, SLC25A23, ZMAT1, LARP1B, FAM53A, TYSND1, PODXL, UBXN11, METTL16, PYCARD, GEMIN2, IL20RB, ASCC2, CCDC66, TMEM169, TDG, PLSCR1, CASP9, ERCC8, BAALC, IQSEC1, ARHGEF9, TTC7A, TPTE2, ZDHHC20, AKR1C2, ABHD18, FBXL2, ABI1, EPB41L2, PCBP2, ABHD11, UEVLD, PDK1, TARS2, IQCB1, GFM2, PNPO, MRI1, DIABLO, CAST, ING4, IL31RA, TPM1, TOM1L2, POLDIP3, PDLIM5, CALD1, ST3GAL3, EDEM2, WFDC3, PIGP, IRAG2, SFI1, BNC2, TREML1, KLF6, PRUNE2, NASP, CCAR1, MYSM1, PRDM2, SLC22A3, RHBDL3, LTB, FKTN, CTBP2, RBCK1, KAT5, SP140, P4HA1, UBAP2L, PHACTR3, TRIM68, PPP2R3C, FAM13A, CPNE2, OS9, XPR1, TP53BP2, RABGGTB, HEATR5B, THADA, COL8A1, PARPBP, SLC37A3, HLA-DMB, CCDC30, PTPRD, WASHC2C, ZNF415, MDM4, SLC2A8, SH3YL1, STAG3, MAPK7, VPS53, DLEC1, SMG7, MLLT10, MARK4, ATP13A2, NDRG2, IFT122, ARAP3, TRMT2B, CCR6, NRM, SRPK2, PHACTR1, DSTYK, CREBBP, SHMT1, POT1, PATJ, SKP2, MLIP, LRRC51, ATP9B, UBE4B, KIN, XYLB, ADAM22, CDH1, UBQLN1, SNU13, PMS1, PPIL3, OPA1, CLIP1, PCDH11X, GALNT7, DDR2, OSBPL8, ZEB2, MPPE1, SULT1A1, AACS, ABHD10, CLEC16A, RALGPS1, EAF1, GLB1L3, WSB1, TBC1D14, BBS1, DYNC2I1, NUP50, ASPH, NUP42, ZMYND8, FUS, SCAMP3, TESMIN, IFI44L, DNMT1, SLC25A14, PGS1, PWWP3A, DMD, GRIPAP1, AGPAT4, AASDH, PPFIA2, ILK, ZNF397, LRRC37A, YY1AP1, ITGA7, CDA, C11orf65, ANKRD36B, MTSS2, GSTO2, EPHB6, RBM10, GSTZ1, ELP2, SLC25A3, TATDN1, MOGS, PRR5L, FAM135A, RRAGB, GIPC1, ZNF419, TMEM218, ACSL6, KANK1, CARD16, KLHL12, TBCD, IP6K1, FLNA, SLC38A12, RTN3, FMR1, PYCR1, DCAF6, EPM2A, SNX16, C21orf91, DECR2, MIER3, SCYL3, BLOC1S5, PRELID3B, ZFYVE9, TCF4, NQO2, NMRK1, ELMOD3, ALAS2, HERC1, CNKSR2, OFD1, RNF146, TBC1D10A, ATP5F1C, MED15, DGCR8, PTAR1, MIA2, AFMID, FAM3B, TMC1, TRMT6, TTLL3, KARS1, D2HGDH, AMN1, TBX3, SULT1C4, UPF3B, ZDHHC13, PDPR, MTMR2, PIBF1, IKZF4, OCRL, MKRN2, ZNF222, NFIB, ANO6, PITRM1, CHD6, MBD1, ZNF451, AASDHPPT, AVL9, SPOP, MIER1, ZNF789, CROCC, DAGLB, NOL6, SNRNP70, RANGRF, LRRC23, SMPD4, N4BP2L2, CCNDBP1, NIPA2, PTPRS, HK1, GOLGA5, RPS6KB1, ALKBH2, NOS1, RPS6KC1, ZNF215, DGKA, CEACAM1, TJAP1, OMA1, CD151, SRSF10, SACM1L, ZNF112, MMS19, COQ8A, GLYR1, ARSA, MARCHF7, RAPGEF3, NRXN3, TRIQK, WDR44, KDM3B, ABCA5, ANO10, C11orf21, TANC1, GPRASP2, CASP1, WNK3, ENOSF1, SUN1, SEPTIN9, S100A4, INPP5K, CASP7, GALNS, HNRNPA2B1, WAC, ASNS, PIK3CB, AMPH, MAX, SF1, SLC12A6, CACNA1A, CHCHD7, MAGOH, ZNF385B, VPS26C, DEPDC4, BBOF1, TAF1C, CSDE1, DPP8, SLC25A32, TIMM17B, RAB11FIP2, HNRNPM, ZKSCAN7, GSE1, CCNP, RNF217, BCAS1, TCTN1, CGGBP1, VMP1, AMHR2, NFASC, CLK1, FRMD1, CCDC85A, ATG16L1, SNRK, ZNF644, DRC1, CAPN3, STYXL1, GLS2, GAS2L1, PRKAR2A, PTPRG, ODF2, SMARCA4, VPS16, VPS52, HIRIP3, PPP2R1B, CD4, AGPAT5, CREM, ITGB1BP1, ZNF334, ARFGAP2, FRMD4B, PABPC1L, LAMTOR3, DCAF8, SHH, RAD52, EPCIP, LMO3, IFFO1, PROCA1, RAB29, NAXD, CCM2L, TSN, SPATS2L, NOSTRIN, TANGO2, DPH3, MTSS1, BNIP1, RBMS2, MTRR, SMG1, VDR, PLD3, ST3GAL5, ALMS1, AREL1, ACSS1, SLC9B1, SEC16B, TRAPPC6A, CHKB, GRIP1, ZNF519, TAB3, ZNF346, SLC35D4, TIAL1, USP33, ZNF410, CENPS, MPP1, ABCC4, LILRA2, CHST8, ZNF613, ZC3H14, ALG8, ENAH, CHERP, FGFR2, DDB2, KAT7, FAM120AOS, PCGF6, IDI1, KCNIP2, CADM3, NPRL3, WBP2NL, REXO2, CDC25A, FSD1L, GPR63, DUSP6, MAGI1, GPR132, PARD3, IGFLR1, IL32, ABCA8, ITGB1, SCMH1
Column: pone.0178320.s001.xls-HBM_switch-like_exon-Unnamed_4
Caption: exons, 3,183 (15.8%) solo-dominating exons, 1,336 (6.6%) non-dominating exons and 12,488 (62.1%) constitutive exons. **S1 Table**  The full list of identified switch-like exons and their PSIs in human body tissues.(XLS)  Click here for additional data file

Paper: PMC5444801 (part 1 of 2)
